Paper: PMC10264078
Gene lists read by software from the paper's tables and supplementary files (Rummagene). Names were converted to human gene symbols, whatever the organism studied; row order is not kept.

Column: fimmu-14-1188365.pdf-9-PCD
Genes (19): ACSF2 ACSL4 AIFM1 ATP5MC3 CS EMC2 FANCD2 FTL GPX4 GSDMD GSS HMOX1 IREB2 NFS1 PCBP1 PHKG2 ROS1 RPL8 VDAC3
